Source: Rummagene, which extracts columns of genes from supplementary tables. Genes are given as human symbols even where the study used another organism, and not in the table's order.

Genes (26): ACLY, ACSL4, ACSS2, APOB, APOC1, APOC2, APOC3, APOE, ATF4, CD36, CPT2, DGAT1, ELOVL6, FABP1, FAS, FASN, GAPDH, HMGCR, LPA, MGLL, MLXIPL, PNPLA2, SCD, SLC27A2, SLC27A5, SREBF1
Column: IANN_A_2566872_SM4836.docx-0-Gene_mouse

Genes (20): ACLY, ACSL4, ACSS2, APOB, APOE, ATF4, CD36, CPT2, DGAT1, ELOVL6, FABP1, FAS, FASN, GAPDH, LPA, MGLL, PNPLA2, SCD, SLC27A2, SLC27A5
Column: IANN_A_2566872_SM4836.docx-1-Gene_human

Paper: PMC12490409
